Paper: PMC6284280
Gene lists read by software from the paper's tables and supplementary files (Rummagene). Names were converted to human gene symbols, whatever the organism studied; row order is not kept.

Column: 12891_2018_Article_2361.nxml--Level_of_injury
Caption: In total, 20 individuals without known neurological or musculoskeletal injury (“control cohort”; **1**)  Spinal cord injury cohort demographic and clinical dataC5C3C6C7C4
Genes (5): C3, C4A, C5, C6, C7
